Paper: PMC10167130
Source: Rummagene, which extracts columns of genes from supplementary tables. Genes are given as human symbols even where the study used another organism, and not in the table's order.

Column: 12016_2021_Article_8889.nxml--Risk_genes
Caption: with gene promoters or enhancers. A recent collaborative effort, by applying a meta-analysis on **1**  Non-HLA risk genes associated with SScDDX6GRB10SOX5CSKCAV1DNASE1L3TNFAIP3TNIP1IRF5IRF7IRF8TLR2TNFSF4GSDMA/BRAB2AATG5BANK1BLKPRDM1CD247STAT4PTPN22CCR6IL21IL12RB1IL12RB2SCHIP1-IL12A
Genes (25): ATG5 BANK1 BLK CAV1 CCR6 CD247 CSK DDX6 DNASE1L3 GRB10 IL12RB1 IL12RB2 IL21 IRF5 IRF7 IRF8 PRDM1 PTPN22 RAB2A SOX5 STAT4 TLR2 TNFAIP3 TNFSF4 TNIP1
